Paper: PMC4053319
Gene lists read by software from the paper's tables and supplementary files (Rummagene). Names were converted to human gene symbols, whatever the organism studied; row order is not kept.

Column: pone.0099030.s003.xlsx-Sheet1-Unnamed_3
Caption: and NCI PID (134, 120 and 113) pathways associated with the above gene sets (**Table S3A**)  A) Enriched IPC associations for the HCV pathogenesis-associated datasets. B) Enriched IPCs associated with genes within the HCV pathogenesis-associated datasets, which were mapped to one or more non-enriched pathways.(XLSX)  Click here for additional data file
Genes (22): CBX3, CD5, CDX2, CFTR, DMBT1, GABARAPL2, GPR37, HTRA2, KRT10, NID1, PDK2, PPA1, PRG2, PRPF40A, PUF60, RAB27B, RAB3D, SHANK1, SIGLEC1, SLC12A2, SMNDC1, TG

Column: pone.0099030.s003.xlsx-Sheet2-Unnamed_3
Genes (13): CDX2, CIRSR, GABARAPL2, HTRA2, MPZL1, NLGN1, NLGN2, NLGN3, NLGN4X, RAG1, SLX4, SNCAIP, TG

Column: pone.0099030.s003.xlsx-Sheet3-Unnamed_3
Genes (14): ACTC1, CD5, GABARAPL1, GABARAPL2, IDH3A, NLGN1, NLGN2, NLGN3, NLGN4X, SAT1, SIGLEC1, SNCAIP, TNFRSF21, TNFRSF25

Column: pone.0099030.s003.xlsx-Sheet4-Unnamed_3
Genes (33): ACTC1, APEX2, APOL1, APTX, ATG3, ATG4A, ATG4B, BECN1, CFTR, CTNNBL1, DHX15, DMC1, EPX, GABARAP, GABARAPL1, GABARAPL2, GAD1, HBA1, HPR, IL27RA, KRT10, MPZL1, PRPF38B, PTN, PTPRN, PTPRN2, PUF60, RIMS1, RYK, TCERG1, TRA2A, USP39, WBP11
